Paper: PMC11641557
Gene lists read by software from the paper's tables and supplementary files (Rummagene). Names were converted to human gene symbols, whatever the organism studied; row order is not kept.

Column: ijms-25-12760.nxml-Table_1-Gene
Genes (6): GTSE1 BORA AURKA PLK1 CDC20 FOXM1
